Paper: PMC1865548
Source: Rummagene, which extracts columns of genes from supplementary tables. Genes are given as human symbols even where the study used another organism, and not in the table's order.

Column: 1744-9081-3-22.nxml--Gene
Caption: exon, SLC6A3 VNTR in 3' untranslated region, and TH VNTR in first intron. Table **1**  Summary of candidate genes, polymorphisms, and their presumed effect on smoking cessation under the hypothesis that reduced dopaminergic neurotransmission is associated with lower likelihood to quit smokingCOMTDRD2DRD3DRD4SLC6A3TH
Genes (6): COMT DRD2 DRD3 DRD4 SLC6A3 TH
